Gene lists read by software from the paper's tables and supplementary files (Rummagene). Names were converted to human gene symbols, whatever the organism studied; row order is not kept.

Genes (7): RPL28 RPL6 RPL4 RPS28 HEATR1 RPS4X UBA52
Column: 41698_2023_Article_410.pdf-7-RPL19

Paper: PMC10307872
